Paper: PMC12232436
Source: Rummagene, which extracts columns of genes from supplementary tables. Genes are given as human symbols even where the study used another organism, and not in the table's order.

Column: pnas.2410229122.sapp.pdf-19-Unnamed_0
Genes (7): ATOH8, DEPP1, MMP1, PLK2, PROX1, PTGS2, SELE

Column: pnas.2410229122.sapp.pdf-19-Unnamed_1
Genes (9): BMPR2, ENG, HEY1, ID1, ID2, ID3, PGF, VEGFB, VEGFC

Column: pnas.2410229122.sapp.pdf-20-Unnamed_0; pnas.2410229122.sapp.pdf-21-Unnamed_0
Genes (16): ATOH8, BMPR2, DEPP1, ENG, HEY1, ID1, ID2, ID3, MMP1, PGF, PLK2, PROX1, PTGS2, SELE, VEGFB, VEGFC

Column: pnas.2410229122.sd01.xlsx-Feuille_1_-_Dataset_S2_DE_ALK1-Unnamed_5
Genes (881): AAMDC, ABCA4, ABHD17A, ABHD5, ABL2, ABRACL, ACLY, ACSL4, ACTB, ACTN4, ACTR2, ACTR3, ACVRL1, ADAM15, ADAM9, ADD3, ADGRG1, ADGRG6, ADGRL2, ADGRL4, ADK, ADM, AHNAK, AHNAK2, AHR, AIDA, AK5, AKR1B1, AKR1C3, ALCAM, ALDH1A1, ALDH2, ANGPT2, ANKRD1, ANPEP, ANXA1, ANXA2, ANXA3, ANXA6, AP1S2, AP2B1, AP2S1, AP3D1, APBB2, APEX1, APLN, APLP2, APOL1, ARCN1, ARHGAP18, ARHGAP22, ARHGAP24, ARHGAP29, ARHGDIA, ARHGDIB, ARHGEF15, ARID5B, ARL4A, ARLN, ART4, ASRGL1, ATG4A, ATL3, ATP11A, ATP1B3, ATP2B1, ATP2B4, ATP5MC2, ATP5ME, ATP6V0E1, ATP8B1, ATRAID, AXL, B2M, BASP1, BCHE, BCL2L1, BCL6B, BEX3, BEX4, BGN, BICD1, BID, BMPR2, BMX, BST2, BTG1, C12orf57, C17orf58, C1QBP, C1orf54, C6orf62, CA4, CALM1, CALM3, CAMK2N1, CANX, CAPN2, CAPZA2, CARD16, CARD8, CAVIN1, CAVIN2, CBX6, CCDC102B, CCDC69, CCDC80, CCDC85B, CCL2, CCL20, CCN1, CCND1, CCND2, CD109, CD151, CD34, CD36, CD44, CD55, CD59, CD63, CD81, CD9, CD93, CDC42BPA, CDC42EP3, CDC50A, CDH13, CDH5, CDK17, CDKN1A, CDKN1C, CEACAM1, CEBPB, CEBPD, CELF1, CELF2, CENPF, CENPW, CFLAR, CH25H, CHCHD10, CHD3, CHMP5, CHST1, CIRBP, CKAP4, CLDN11, CLEC14A, CLEC2B, CLIC4, CLSTN1, CLTC, CLU, CMIP, CMTM7, CNKSR3, CNN2, CNN3, CNOT6L, CNTNAP3B, COL4A1, COL4A2, COL5A2, COL8A1, COLEC12, COMT, COPA, COPS9, COX4I1, COX7A1, CREB3L2, CRYBG1, CSRP1, CSRP2, CSTB, CTDSPL, CTNNA1, CTNNAL1, CTNNB1, CTNNBIP1, CTSB, CTSC, CTSD, CTSL, CUL4B, CXADR, CXCL12, CXCR4, CYBA, CYP1A1, CYP1B1, CYSTM1, CYTL1, DAB2, DAD1, DAP, DAZAP2, DDB1, DDR2, DENND11, DEPP1, DHCR24, DHRS3, DIAPH1, DIMT1, DIPK1B, DIPK2B, DNAJA1, DNAJB4, DOCK4, DOCK6, DPYSL2, DPYSL3, DSP, DST, DSTN, DUSP4, DYSF, E2F7, ECE1, ECH1, ECSCR, EDN1, EDNRB, EFEMP1, EFHD2, EFNA5, EFNB1, EHD1, EHD2, EHD4, EIF1, EIF1B, EIF2B2, EIF3E, EIF3F, EIF4G1, EIF4G2, EIF4H, ELAPOR2, EMP1, EMP3, ENAH, ENG, ENO1, ENTPD1, EPB41L2, EPHA4, EPRS1, ERAP2, ERP29, ESAM, ESM1, ETHE1, ETS2, EXOC5, EXT1, F2R, FABP4, FABP5, FADS2, FAM107B, FAM114A1, FAM120A, FAM167B, FAM89A, FASN, FCGRT, FGD4, FGF13, FHL2, FILIP1, FILIP1L, FLII, FLNA, FLNB, FLRT2, FLT1, FNDC3B, FOS, FOXC2, FOXO1, FRMD4A, FSCN1, FST, FSTL1, FTL, FUNDC2, FZD4, G6PD, GABARAPL2, GADD45B, GALNT1, GALNT6, GAPDH, GAS6, GASK1B, GBE1, GCLM, GDF15, GGA1, GJA4, GLCE, GLIS3, GLUD1, GMFG, GMPR, GNA11, GNAI2, GNAQ, GNB2, GNG11, GNG12, GNS, GOLGA3, GPX3, GPX4, GPX8, GTF2F2, GUCY1A1, GUK1, GYPC, H2AZ1, H3-3A, H3-3B, HCFC1R1, HDGF, HDLBP, HEBP1, HEBP2, HES4, HEY1, HHEX, HHIP, HIPK2, HLA-A, HLA-B, HMGA1, HMGB1, HMGCR, HMGCS1, HMGN2, HMOX1, HNRNPA2B1, HNRNPA3, HNRNPM, HNRNPUL1, HOMER3, HOPX, HOXD1, HOXD8, HOXD9, HSD17B2, HSP90AB1, HSPG2, HSPH1, HTN1, HTR2B, HYAL2, HYI, ICAM2, ID1, ID3, IER3, IFI16, IFI27, IFI27L2, IGF2BP3, IGFBP2, IGFBP7, INSIG1, IQGAP1, IQSEC1, IRAK1, ISG15, ITGA1, ITGA10, ITGA5, ITGA6, ITGB5, ITM2B, ITM2C, ITPR3, ITPRID2, JAG1, JAK1, JAM3, JPT1, JUNB, KALRN, KCTD12, KDR, KHDRBS3, KHSRP, KIF13A, KITLG, KLF3, KLF6, KLHL4, KPNA4, KPNB1, KRT19, KRT7, KTN1, LAMB1, LAPTM4A, LAPTM4B, LAPTM5, LARP1, LARP6, LASP1, LAYN, LDB2, LDHA, LDHB, LEPR, LEPROT, LEPROTL1, LGALS1, LGALS3, LHFPL6, LIFR, LIMS1, LIPG, LMNA, LMO2, LOXL2, LPCAT2, LPIN1, LRRC8B, LRRC8C, LRRFIP1, LSS, LTB, LTBP2, LXN, LY96, LYL1, MACF1, MAF, MAGED1, MALL, MAMDC2, MAP1B, MAP1LC3A, MAP4K4, MAPK1, MAPRE2, MARCKS, MARCKSL1, MBNL1, MBOAT7, MCAM, MCTP1, MDFIC, MDK, MECOM, MED10, MEIS2, MFAP2, MGAT4A, MGP, MGST3, MIMS2, MME, MMP1, MMP14, MMP2, MMRN1, MMRN2, MPZL2, MRC1, MRPL52, MRPS6, MSMO1, MSN, MSRB2, MT-ATP6, MT-CO1, MT-CO3, MT-CYB, MT-ND1, MT-ND2, MT-ND3, MT-ND4, MT2A, MTCH2, MTMR10, MVP, MYCBP2, MYH10, MYH9, MYL12B, MYO10, MYO5A, MYOF, MYZAP, NABP1, NACA, NAV1, NBDY, NCKAP1, NENF, NES, NFAT5, NFKBIA, NFKBIZ, NIBAN2, NID2, NMT2, NNMT, NOTCH4, NPDC1, NPM1, NQO1, NR2F1, NR2F2, NRAS, NRCAM, NRG1, NRGN, NRN1, NRP1, NRP2, NT5C, NTAN1, NTN4, NUAK1, NUCB2, NUPR1, NXN, OAF, OCIAD2, OGA, OGFRL1, OMG, ORMDL1, OXA1L, P2RX4, P4HB, PABPC1, PAIP2, PAK2, PALMD, PAPSS1, PARD6G, PAWR, PCLAF, PDCD4, PDE4B, PDGFC, PDIA4, PDLIM1, PDLIM2, PDLIM5, PDPN, PEA15, PECAM1, PEG10, PFKL, PFKP, PFN2, PGAP4, PGD, PGF, PGLS, PGM5, PGRMC2, PHACTR2, PHLDA1, PHLDA2, PHLDB1, PIEZO2, PIK3C2A, PKM, PLA2G4C, PLAAT3, PLAGL1, PLAT, PLAU, PLEC, PLIN2, PLK2, PLOD1, PLPP1, PLPP2, PLS3, PLSCR4, PLXNA2, PLXND1, PNP, PON2, PPARG, PPFIBP1, PPIB, PPM1F, PPP1CB, PPP1R14A, PPP1R18, PPP1R2, PPP1R9A, PPP2R1A, PRDX2, PRDX6, PRICKLE1, PRKACB, PRKAR2B, PRKCA, PRNP, PROCR, PROX1, PRR13, PRSS12, PRSS3, PSAP, PSMD10, PTBP1, PTGFRN, PTGR1, PTK2, PTP4A1, PTPRE, PTPRF, PTTG1, PTX3, PVR, PXDN, PXN, PYGL, QPCT, RAB11A, RAB11FIP1, RAB1B, RAC2, RACK1, RALA, RALGPS2, RAMP2, RAP2A, RAPGEF1, RASSF3, RBP1, RBPMS, RCN1, RCN2, REEP5, REL, RELN, RESF1, RFLNB, RGCC, RGS10, RGS16, RGS3, RGS5, RHEB, RHOBTB3, RHOD, RHOJ, RIPK2, RNASE1, RNF144B, RNF213, RNF7, RNMT, ROBO4, RPL10, RPL10A, RPL15, RPL23, RPL3, RPL30, RPL36A, RPL41, RPL5, RPL6, RPL7, RPL7A, RPL8, RPN1, RPS2, RPS26, RPS4X, RPS4Y1, RPS6KA3, RPS7, RRAGC, RRAS, RRBP1, RTN4, S100A10, S100A11, S100A13, S100A4, S100A6, SARAF, SASH1, SAT2, SAV1, SCD, SCP2, SDC2, SEC11A, SEC14L1, SEC23A, SEC24D, SEC31A, SEC61A1, SEC61G, SEL1L3, SELENOP, SEMA3A, SEMA3D, SEMA3F, SEMA6B, SERPINB1, SERPINE1, SESTD1, SFPQ, SGCE, SH2B3, SH3BGRL3, SH3BP4, SH3BP5, SHISA5, SIRPA, SKIC3, SLC16A1, SLC20A1, SLC25A3, SLC2A12, SLC38A2, SLC3A2, SLC40A1, SLC44A1, SLC7A11, SLFN5, SLITRK4, SMAD1, SMAD3, SMURF2, SMYD2, SNAP23, SNAPC1, SNCA, SND1, SOCS2, SOD2, SORBS2, SOX17, SOX18, SOX4, SOX7, SPARC, SPATS2L, SPCS1, SPINT2, SPOCK1, SPRY1, SRGN, SRI, SRPX, SRSF1, SSH2, SSR4, STAT6, STK38L, STMN1, SUB1, SULF2, SULT1C4, SUMO2, SURF4, SVIP, SWAP70, SYNE2, SYNJ2, SYNPO, SYPL1, SYT1, TACC1, TACSTD2, TAGLN2, TALDO1, TANC1, TAOK1, TBPL1, TBX1, TCF4, TCN2, TERF2IP, TFEC, TFF3, TFPI, TFPI2, TGM2, THBS1, TIMP1, TIMP3, TJP1, TKT, TLE1, TLE5, TLR4, TM4SF18, TMA7, TMBIM4, TMEM100, TMEM120A, TMEM184B, TMEM205, TMEM50A, TMEM59, TMSB4X, TNFRSF14, TNFRSF4, TNFSF10, TNFSF18, TNFSF4, TNPO1, TOMM20, TP53I11, TP53INP1, TPM2, TPM4, TPST2, TRAM2, TRAPPC4, TRIM25, TRIO, TSPAN13, TSPAN15, TSPAN5, TTL, TTYH3, TUBA1B, TWSG1, TXN, TXNIP, TXNRD1, UBA1, UBE2H, UBXN1, UCHL1, UGCG, UNC5B, USP22, USP53, UTRN, VAMP8, VASP, VAT1, VCL, VCP, VDAC2, VEPH1, VIM, VPS28, VWF, WARS1, WASF2, WASHC4, WDR1, WDR26, WDR83OS, YTHDC2, YWHAH, YWHAZ, ZBED11, ZBTB20, ZCCHC2, ZDHHC14, ZEB2, ZFAND5, ZFP36L1, ZMAT3, ZNF618, ZNF704, ZSCAN31, ZYX

Column: pnas.2410229122.sd02.xlsx-Feuille_1_-_Dataset_S1_DE_ALK1-Dataset_S2_DE_ALK1_High_BMP9_vs_ALK1_High; pnas.2410229122.sd02.xlsx-Feuille_1_-_Dataset_S1_DE_ALK1-Unnamed_6
Genes (928): AAK1, AASDHPPT, ABHD12, ABHD17A, ABHD17C, ABHD5, ABL2, ABRACL, ACVR1, ADAMTS1, ADAMTS18, ADAMTS6, ADGRG1, ADGRL4, ADM, ADRM1, AFAP1, AFAP1L1, AFF4, AGPS, AHCYL1, AHDC1, AHNAK, AHR, AIMP1, AJUBA, AKIRIN1, AKT3, ALDH1A1, ALPK3, ANGPT2, ANKH, ANKRD1, ANKRD12, ANKRD18B, ANKRD28, ANKRD50, ANTXR2, APLN, ARF4, ARHGAP21, ARHGAP23, ARHGAP29, ARHGAP31, ARHGEF15, ARHGEF2, ARHGEF28, ARID1A, ARID1B, ARID2, ARID5B, ARL13B, ARL4C, ARL5B, ARL6IP1, ARL6IP4, ARRDC3, ASF1A, ATOH8, ATOSB, ATP13A3, ATP6V1D, ATP6V1G1, ATP8B1, ATXN2, BACH1, BAG3, BAMBI, BASP1, BAZ1A, BAZ1B, BAZ2B, BBC3, BBX, BCAR1, BCL10, BCL2L1, BCL2L11, BCL6B, BCOR, BCR, BGN, BHLHE40, BICD1, BIRC2, BLMH, BLOC1S2, BLOC1S5, BLTP3B, BMP2, BMP4, BMP6, BMPR2, BMS1, BPGM, BRD4, BTG2, BTG3, C14orf132, C2CD4B, C6orf141, C8orf33, CACNA2D1, CAMK2N1, CAMSAP2, CARD8, CASP3, CAV1, CAV2, CAVIN2, CBFB, CBLB, CCDC59, CCDC88C, CCL2, CCN1, CCN2, CCND1, CCPG1, CCSER2, CD58, CD81, CDC42EP1, CDC42EP2, CDC42EP3, CDK13, CDK17, CDK6, CDKN1A, CDYL2, CEBPD, CEBPG, CEP170, CEP68, CERK, CGGBP1, CH25H, CHD4, CHD7, CHMP1B, CHST1, CHST11, CHST2, CKAP4, CKS2, CLDN14, CLDN5, CLEC14A, CLEC2B, CLINT1, CLIP1, CLTB, CMPK1, CMTM3, CMTM8, CNIH1, CNKSR3, COBLL1, COL4A1, CPEB4, CPNE5, CPSF6, CRACR2B, CREB1, CREBRF, CRIP2, CRYBG1, CSGALNACT2, CSNK1A1, CTSC, CUL1, CUL3, CUX1, CXCL12, CXCL8, CXCR4, CXXC5, DAAM1, DAPK3, DCBLD1, DCBLD2, DCP1A, DDHD1, DDI2, DDX10, DDX21, DDX24, DDX5, DDX6, DENND11, DEPP1, DESI2, DGKZ, DHX36, DIS3L2, DIXDC1, DKC1, DLX2, DNAJA2, DNAJB4, DNAJB6, DNAJB9, DNAJC1, DNAJC3, DNTTIP2, DOCK7, DPYSL3, DSEL, DUSP14, DUSP4, DUSP6, E2F4, E2F7, EDN1, EEF1E1, EFNA1, EFNA5, EFNB2, EFR3A, EGFL7, EHD1, EHD4, EIF3A, EIF4G2, ELF1, ELF4, ELOVL5, EMC6, EML1, ENAH, ENC1, ENG, EPB41, EPB41L4A, EPC1, EPHA2, EPHB4, ERBIN, ERC1, ERF, ESF1, ESM1, ETS1, ETS2, EVI5, EXOC6, EXT1, EZH2, FABP4, FAM120AOS, FAM20C, FAM43A, FAM89B, FAM8A1, FBLIM1, FBXO45, FDX1, FERMT2, FES, FGD4, FGFR1, FHOD1, FILIP1L, FLI1, FLNC, FLT1, FMR1, FN1, FNDC3A, FNDC3B, FNIP2, FOSL2, FOXC1, FOXC2, FOXN3, FOXO1, FRMD6, FRMD8, FRY, FRYL, FSCN1, FST, FURIN, FYTTD1, FZD1, FZD4, FZD6, FZD8, GABARAPL1, GADD45A, GADD45B, GALNT7, GAPVD1, GARRE1, GAS2L3, GASK1B, GATA2, GATA6, GATAD2A, GBP4, GCLM, GIMAP1, GIMAP4, GIMAP6, GNAI1, GNAS, GNB4, GNPTAB, GOLIM4, GON7, GOPC, GOSR2, GPR161, GRAP, GRB10, GRK5, GSE1, GSPT1, GTF2I, GTPBP4, GXYLT1, H1-0, H3-3B, HABP4, HDAC2, HDAC7, HDAC9, HDGFL3, HECTD1, HERPUD1, HEY1, HEY2, HHIP, HIC1, HIPK3, HIVEP1, HMGB1, HMGB3, HMGN3, HMOX1, HNRNPAB, HNRNPH1, HNRNPR, HNRNPU, HOOK3, HOXA10, HOXA5, HOXA9, HPCAL1, HSP90AA1, HSPA5, HSPG2, HSPH1, HTRA1, ICAM2, ID1, ID2, ID3, IDI1, IER3, IER5, IER5L, IGF1R, IGFBP4, IL13RA1, IL6ST, INHBA, INKA1, INPP1, INTS6, IRF1, IRF2BP2, ITGA2, ITGA5, ITGA6, ITGAV, ITM2B, ITPKB, ITPRID2, ITPRIPL2, ITSN2, JAG1, JAG2, JAK1, JAM3, JAZF1, JCAD, JPT1, JUN, KANK1, KANSL1, KCMF1, KCNK6, KCTD12, KCTD15, KDM3A, KDM7A, KDR, KIF5B, KLF2, KLF3, KLF6, KLHDC2, KLHDC8B, KLHL2, KLHL24, KLHL42, KLHL6, KMT5A, KPNA4, KRT7, L3MBTL3, LBH, LCOR, LEO1, LFNG, LHFPL2, LIMA1, LIMD2, LIMS1, LIPG, LMO2, LMO4, LNX2, LPCAT2, LPIN1, LRP12, LRRC4, LRRC8A, LRRC8B, LSM14A, LTBP2, LUZP1, LYL1, LYN, LYSET, MAFB, MAFF, MAGI3, MANF, MAP1B, MAP2K3, MAP2K4, MAP3K1, MAP3K5, MAP3K7, MAP4K5, MAPRE2, MARCHF3, MARCHF5, MARCHF7, MARCKSL1, MBD4, MCMBP, MCTP1, MDFI, MECOM, MED13, MED13L, MED30, MEF2A, MEIS2, METRNL, MEX3A, MFHAS1, MFSD12, MGP, MIA2, MIMS2, MINDY2, MLLT1, MLLT10, MLXIP, MMD, MMP10, MMP2, MOAP1, MOB4, MOSMO, MOV10L1, MPHOSPH10, MPLKIP, MPZL1, MRPL36, MTCL1, MTHFR, MTMR10, MTMR6, MTUS1, MYC, MYCBP2, MYO10, MYO6, N4BP3, NAB2, NAMPT, NARF, NAV1, NAV2, NCK1, NCOA1, NCOR2, NCS1, NDUFC2, NECTIN2, NEDD4, NFAT5, NFIB, NFIC, NFKB1, NHERF2, NHSL1, NIFK, NIN, NIPBL, NMB, NOG, NOP58, NOX4, NPTX1, NR2F1, NR2F2, NR3C1, NR3C2, NRCAM, NRG1, NRIP1, NRP1, NRP2, NSD3, NSRP1, NTN4, NUAK1, ODF2L, OSGIN2, PABPC4, PAFAH1B1, PAXX, PBX3, PCDH1, PCDH9, PCNX1, PDCD4, PDE10A, PDE4B, PDE4D, PDE7B, PDE8A, PDGFA, PDGFB, PDLIM3, PDLIM4, PDLIM5, PDP1, PDZD8, PELI1, PFKP, PGF, PGRMC2, PHF10, PHF20L1, PHIP, PHLDA1, PHLDB1, PHLDB2, PICALM, PIK3CA, PITPNC1, PKIA, PLA2G4A, PLAU, PLD1, PLEKHA3, PLEKHM2, PLEKHO1, PLEKHO2, PLK2, PLPP3, PLPP4, PLSCR4, PLXNA2, PLXNA4, PMEPA1, PMP22, PNMA1, PNP, PODXL, POLR1D, POLR2K, POU2F2, PPIL4, PPM1F, PPP1R15A, PPP1R18, PPP1R3C, PPP2CA, PPP2R1B, PPP4R2, PRDM2, PREP, PRICKLE2, PRKACB, PRKAR2A, PRKCE, PRKD3, PROCR, PRPF40A, PRRC1, PSMD14, PSPC1, PTGS2, PTMA, PTP4A1, PTPRK, PTX3, PUM1, PURB, PXDC1, PXK, QKI, RAB22A, RAB23, RAB2A, RAB30, RAB31, RAB32, RAB5A, RAD21, RAI2, RALA, RALGAPA2, RANBP2, RANBP9, RAPGEF2, RAPGEF5, RASGRP3, RASIP1, RASSF8, RAVER2, RB1, RB1CC1, RBMS1, RCC2, RDX, RESF1, REST, RFX2, RGCC, RGS3, RGS4, RGS5, RHEB, RHOB, RHOBTB3, RICTOR, RIGI, RIMKLB, RIN2, RIT1, RND3, RNF103, RNF19A, RNF217, RRAS2, RRBP1, RTF1, RTL10, RUFY3, RUNX1T1, RXRA, RYBP, S1PR1, SAMD1, SASH1, SAT1, SATB1, SAV1, SC5D, SCAF11, SDF2L1, SEC13, SEC22B, SEC62, SELE, SELENOM, SEMA3G, SEMA6B, SENP6, SERPINB8, SERPINE1, SERPINE2, SERTAD1, SESTD1, SETD5, SETD7, SFPQ, SFT2D2, SGK1, SGK3, SGTB, SH2D3C, SH3BP5, SH3D19, SH3GL1, SH3KBP1, SH3RF1, SHB, SHE, SHOC2, SIK2, SIRAL2, SIRPA, SKI, SKIDA1, SKIL, SLAIN2, SLC12A2, SLC16A3, SLC1A5, SLC20A2, SLC25A29, SLC35F2, SLC38A2, SLC3A2, SLC40A1, SLC66A2, SLC6A6, SLC71A2, SLC7A11, SLC7A2, SLC9B2, SLCO2A1, SMAD1, SMAD6, SMAD7, SMAD9, SMAP1, SMC4, SMIM10L1, SMIM13, SMIM15, SMURF2, SNAI1, SNAP23, SNRK, SNX18, SNX25, SOBP, SOD2, SOX17, SOX18, SOX4, SOX7, SP3, SPAG1, SPAG9, SPATS2L, SPCS3, SPDL1, SPEN, SPHK1, SPIRE1, SPOPL, SPRED1, SPTLC2, SREK1IP1, SRP14, SRP19, SRSF3, SRSF7, SS18L1, SSBP3, SSH1, STARD4, STARD9, STIM2, STK24, STK38L, STRN3, STXBP5, SUZ12, SVIL, SYNE3, SYNM, TACSTD2, TAF7, TAMALIN, TANC1, TANK, TAPT1, TAX1BP1, TBC1D30, TBC1D9, TBL1XR1, TBX3, TCAF1, TCEAL9, TCF12, TCF4, TCF7L2, TCIM, TDG, TES, TFPI2, TGFB1, TGFB1I1, TGFBI, TGFBR2, TGFBR3, THBS1, THEM6, TINAGL1, TIPE1, TIPE3, TLE3, TLK1, TLK2, TLR4, TM4SF1, TM4SF18, TM6SF1, TM9SF3, TMC7, TMCC3, TMEM123, TMEM165, TMEM181, TMEM233, TMEM243, TMEM263, TMEM41B, TMEM44, TMEM47, TMEM64, TMEM65, TMF1, TNFRSF11B, TNFRSF12A, TNFSF18, TNFSF4, TPM1, TPR, TPST1, TRAM2, TRIB3, TRIM25, TRIM33, TRIM47, TRIM56, TRIM8, TRMT10C, TRNP1, TSC22D2, TSC22D4, TSPAN13, TSPAN3, TSPAN5, TTL, TUBB6, TULP4, TWF1, TXNIP, UACA, UAP1, UBA2, UBA5, UBC, UBE2B, UBE2K, UBE2S, UBE3A, UBQLN1, UBR7, UBTF, UCK2, UGCG, UNC5B, USP46, USP7, USP9X, UTP25, VAPA, VCP, VEGFC, VMP1, VPS37A, VSIG10, VWA1, WASF2, WBP11, WDR33, WEE1, WFS1, WNK1, WSB1, WTIP, WWC2, WWP1, WWTR1, XBP1, XPOT, YAP1, YIPF5, YLPM1, YPEL2, YRDC, YTHDC1, YTHDF3, ZBTB2, ZBTB38, ZC3HAV1, ZEB2, ZFAND5, ZFHX3, ZFP36L1, ZFP36L2, ZFPM1, ZFYVE16, ZMIZ1, ZMYND11, ZNF106, ZNF124, ZNF326, ZNF503, ZNF654, ZNF704, ZNF706, ZSWIM6
